Paper: PMC10924960 (part 1 of 4)
Gene lists read by software from the paper's tables and supplementary files (Rummagene). Names were converted to human gene symbols, whatever the organism studied; row order is not kept.

Column: 41598_2024_56025_MOESM2_ESM.xlsx-DE_genes_LV_pEF_vs_Normal-GeneID
Genes (1281): AARS2, AASDHPPT, ABAT, ABCA2, ABCA7, ABCB8, ABCC10, ABCD1, ABCE1, ABHD17A, ABHD8, ABR, ABT1, ABTB1, ACACB, ACADS, ACAP3, ACE, ACOT8, ACTR2, ADAM11, ADAMTS7, ADAMTSL4, ADCK2, ADCK5, ADCY5, ADGRB2, ADGRL1, ADRM1, AGAP3, AGPAT2, AHDC1, AIP, AJM1, AKT2, ALDH16A1, ALDH6A1, AMDHD2, AMPD2, ANAPC11, ANAPC2, ANKEF1, ANKRD11, ANKRD12, ANO8, ANP32E, ANTKMT, AP1M1, AP2A1, AP3D1, AP3S1, AP5B1, AP5M1, APBA3, APC2, APRT, ARAF, ARAP1, ARF4, ARFGAP1, ARFRP1, ARHGAP12, ARHGAP4, ARHGAP45, ARHGDIA, ARHGEF1, ARHGEF10L, ARL2, ARL5A, ARL8B, ARMC10, ARMC5, ARMCX3, ARRDC1, ARRDC3, ARSA, ARVCF, ASB10, ASB2, ASIC3, ASPG, ASPSCR1, ATAD3A, ATF6B, ATG101, ATG2A, ATG4B, ATG4D, ATG9A, ATN1, ATP13A1, ATP13A2, ATP13A3, ATP5F1D, ATP5IF1, ATP6AP2, ATXN2L, AURKAIP1, AXIN1, B3GALT4, B3GAT3, B3GNT8, B4GALT3, B4GALT7, BAD, BAIAP3, BBLN, BBS10, BCAM, BCAR1, BCKDK, BCL2L12, BCL9L, BCLAF1, BDNF, BEX5, BIVM, BLOC1S6, BLVRB, BMI1, BMPR2, BNIP2, BNIP3L, BOP1, BORCS6, BORCS7, BPNT2, BRAT1, BRF1, BROX, BTBD2, BTF3L4, BTN2A2, BZW1, C14orf180, C16orf86, C19orf47, C1GALT1, C1QTNF1, C1orf159, C1orf56, C3orf70, C5, C5orf22, C6orf62, CABIN1, CACNA2D1, CACTIN, CADM1, CADM2, CAPN1, CAPN10, CAPN15, CARD10, CASD1, CASKIN2, CASTOR2, CBFB, CBX4, CC2D1A, CCDC106, CCDC12, CCDC124, CCDC159, CCDC22, CCDC34, CCDC50, CCDC71, CCDC85A, CCDC85B, CCDC85C, CCDC88B, CCDC9, CCDC97, CCM2, CCNB1IP1, CCNI, CCNQ, CD14, CD151, CD164, CD2AP, CD302, CD320, CD47, CDC27, CDC34, CDC37, CDC42, CDC42EP1, CDC42EP2, CDC42EP4, CDC42EP5, CDC50A, CDC73, CDK11B, CDK20, CENPQ, CEP131, CEP170B, CFAP61, CHADL, CHERP, CHIC1, CHID1, CHMP2B, CHMP6, CHP1, CHPF, CHTF18, CHURC1, CIAO3, CIC, CISD3, CITED4, CLCN7, CLDN12, CLDN5, CLEC10A, CLIC4, CLK3, CLPP, CLPTM1L, CLSTN3, CLUH, CMPK1, CNEP1R1, COL18A1, COL5A3, COL6A1, COL6A2, COL7A1, COL9A3, COMMD10, COMMD2, COMMD4, COMMD8, COMT, COMTD1, COPE, COQ10B, COQ8A, COQ8B, CORO1A, CORO6, COX11, COX17, COX6A2, COX7A1, CPN2, CPTP, CRACDL, CRACR2B, CRAT, CREBL2, CREG1, CRIP2, CRPPA, CRYM, CSDC2, CSK, CSNK1G2, CTBP1, CTDP1, CTSD, CUEDC1, CUL7, CUTA, CXXC1, CYB561, CYB5R3, CYBA, CYCS, D2HGDH, DAB2IP, DCAF15, DCBLD2, DCTN6, DCUN1D1, DCUN1D4, DDA1, DDIT4, DDRGK1, DDX49, DDX54, DDX56, DEAF1, DEDD2, DEF8, DENND3, DGAT1, DGCR6L, DGKQ, DGKZ, DHX30, DHX34, DIPK2A, DLD, DLL1, DMPK, DNAAF5, DNAJB14, DNAJB4, DNAJC10, DNASE1L1, DNM2, DNMT1, DNPH1, DOHH, DOK7, DOT1L, DPH6, DPM3, DPP7, DPP9, DRAP1, DTX2, DUS1L, DVL1, DYRK1B, E4F1, ECH1, ECHDC2, ECI1, EDC4, EFEMP2, EFHD2, EFNA5, EGFL7, EHMT2, EID1, EIF1AX, EIF2S3, EIF3G, EIF4E3, EIF4EBP1, EIF4EBP3, EIF6, ELFN1, ELL, ELOB, ELOVL7, ELP5, EMC9, EME2, EMILIN1, EMILIN3, ENGASE, ENTPD6, EPHB4, EPN1, EPN2, EPN3, ERF, ESRRA, ESS2, ETFB, ETFRF1, ETNK1, ETV1, EVI5, EVI5L, EVL, EXOC3, EXOC5, EXOSC4, EXOSC5, F2RL3, FAAP100, FAAP20, FAM131A, FAM133A, FAM199X, FAM234A, FAM3A, FAM3C, FAM78A, FARSA, FBLIM1, FBRSL1, FBXL14, FBXL15, FBXL3, FBXL6, FBXO21, FBXO28, FBXO31, FBXO44, FBXW5, FCGRT, FDXR, FECH, FEM1C, FES, FEZ2, FGFRL1, FHIP1B, FHOD1, FHOD3, FKBP8, FLYWCH1, FLYWCH2, FMR1, FOSL2, FOXK2, FRMPD1, FRS3, FTH1, FUOM, FURIN, FZR1, GAA, GAB1, GADD45G, GADD45GIP1, GAK, GALK1, GALNS, GAMT, GAREM2, GAS2L1, GAS6, GASK1B, GDAP1, GDPD5, GET3, GFPT1, GGA1, GHITM, GIGYF1, GIPC1, GIT1, GK, GLDN, GLI4, GLIS2, GMEB2, GNA11, GNAI2, GNB2, GNPDA2, GNPNAT1, GNPTG, GOLM2, GOPC, GPAA1, GPANK1, GPC1, GPR137, GPR17, GPS1, GPT, GPX1, GRK2, GRN, GSDMD, GSKIP, GTF2A1, GTPBP6, GUK1, H2AX, H2BC5, H3-3A, HACL2, HAGH, HAGHL, HAUS5, HCFC1, HDAC5, HDDC3, HDGFL2, HDHD3, HES4, HGS, HIGD1A, HIP1R, HMG20B, HMGN2, HPCAL1, HS2ST1, HS6ST1, HSD17B12, HSF1, HSPA13, HSPB1, HSPG2, HTRA2, HYAL2, ICA1L, ID1, IDH2, IER3IP1, IFI6, IFRD2, IGSF11, IGSF8, IKBKG, IL17RC, IL6ST, IMPA2, IMPACT, INF2, INHA, INHBB, INKA1, INPP4B, INPP5D, INPPL1, INSYN1, INTS1, INTS11, IQSEC1, IRAK1, IRF2BP1, IRF3, IRF7, IRX4, ISG15, ISOC2, ITPK1, ITPKA, ITPKC, JAZF1, JUP, KANK3, KAT5, KATNAL1, KCNAB1, KCNH2, KCNJ11, KCNQ1, KDELR2, KDM4B, KDM6B, KEAP1, KIAA1614, KIAA2013, KIF26A, KIF7, KIFC2, KIFC3, KLC4, KLHL21, KLHL22, KLHL25, KMT2B, KRABD3, KRT8, LAMA5, LAMB2, LAMTOR2, LAMTOR4, LAT2, LEMD2, LGALS1, LIMS2, LLGL1, LMAN1, LMF1, LMF2, LMNA, LMTK1, LOC102724023, LONP1, LPL, LRFN4, LRP10, LRP5, LRPAP1, LRRC45, LRRC55, LRRC8A, LRSAM1, LRTM3, LSM7, LTBP3, LTBP4, LYL1, LYPLA2, LZTR1, LZTS2, MAEA, MAFG, MAGIX, MAMDC4, MAN1B1, MANEA, MAP1LC3A, MAP2K2, MAP2K7, MAP3K10, MAP3K11, MAP3K14, MAP7D1, MAPK1IP1L, MAPK8IP3, MAPKBP1, MARK2, MAT2B, MBD3, MBNL1, MCF2L, MCM5, MCRIP1, MCRIP2, MCRS1, MDH1B, MDK, MDM2, MED15, MED16, MED21, MED22, MED25, MEF2C, MEGF6, MESP1, MGRN1, MIB2, MICOS13, MID1IP1, MIGA2, MIMS1, MINDY2, MINK1, MISP3, MITF, MLLT1, MLST8, MLXIP, MMP15, MOB1B, MOGS, MON1A, MORF4L2, MOSPD1, MPG, MPST, MROH1, MRPL28, MRPL34, MRPL4, MRPL41, MRPL42, MRPL43, MRPL50, MRPL55, MRPS12, MRPS34, MRPS35, MTA1, MTLN, MTMR9, MTSS2, MUS81, MVB12B, MVD, MVK, MXD4, MYBBP1A, MYBPC3, MYH14, MYH7B, MYL6B, MYO9B, MZT2A, MZT2B, N4BP3, NAA30, NAA38, NAA60, NAB1, NACC1, NAP1L3, NAPRT, NARF, NCAPH2, NCDN, NCF4, NCKAP5L, NCLN, NCOR2, NDOR1, NDUFA11, NDUFAF4, NDUFB7, NDUFS6, NDUFS7, NDUFS8, NDUFV1, NECAB3, NECTIN2, NELFA, NELFB, NEURL4, NFIB, NFIC, NFKBIL1, NHERF2, NHP2, NIBAN2, NINJ1, NIPSNAP3A, NISCH, NKX2-5, NLRX1, NME3, NNT, NOC2L, NOC4L, NOL3, NOSIP, NOTCH4, NOXA1, NPDC1, NR1H2, NR2F6, NR3C1, NRSN2, NSMF, NT5M, NUBP2, NUCB1, NUDT14, NUDT21, NUDT22, NUDT8, NUS1, OAT, OBSCN, OBSL1, ODC1, OGFOD3, OPA1, OPLAH, OSBPL5, OSBPL8, OTUD1, OXCT1, OXLD1, P3H4, PACS2, PAICS, PAK4, PANK4, PAOX, PARP10, PAX6, PAXX, PBXIP1, PCBP1, PCNX3, PDE4A, PDE6A, PDLIM2, PEMT, PER1, PERM1, PEX14, PEX16, PFKL, PGAP6, PGP, PHC2, PHETA1, PHF10, PHLDB1, PHPT1, PHRF1, PICK1, PIDD1, PIGQ, PIK3CD, PIM1, PIM3, PIN1, PIP5K1C, PITPNM1, PITPNM2, PKD1, PKIA, PLCB3, PLCXD1, PLD3, PLD5, PLEKHA4, PLEKHF1, PLEKHG5, PLEKHH3, PLEKHJ1, PLEKHM2, PLIN3, PLXNB2, PML, PMVK, PNPLA2, PNPLA6, PNPLA7, POLD1, POLD2, POLD4, POLM, POLR2E, POLR2L, POLR2M, POLRMT, POM121C, POMC, POMGNT2, POMT1, POR, PPARD, PPDPF, PPM1F, PPM1K, PPOX, PPP1R13L, PPP1R14B, PPP1R16A, PPP1R2, PPP1R26, PPP1R35, PPP1R37, PPP2CA, PPP2R3B, PPP2R5E, PPP5C, PPP6R1, PPP6R2, PRDX3, PRDX5, PRKAR1B, PRKAR2B, PRPF31, PRPF40B, PRRC1, PRXL2B, PTDSS2, PTGDS, PTGES2, PTGES3, PTOV1, PTP4A3, PTPRG, PTPRU, PUF60, PUS7L, PWWP2B, PXDC1, QKI, QSOX1, QTRT1, RAB11A, RAB11B, RAB18, RAB21, RAB2A, RAB40C, RAB9B, RABAC1, RABEP2, RABL3, RABL6, RAI1, RALGDS, RALY, RANBP3, RANGAP1, RAP1GAP, RAP1GAP2, RASD1, RASIP1, RASSF4, RASSF7, RB1, RBCK1, RBM10, RBM27, RBM38, RBM42, RBM43, RBM7, RBMS1, REEP2, REEP4, REPIN1, REX1BD, REXO1, RGS12, RHBDD3, RHOBTB3, RHOD, RHOG, RHOQ, RHOT2, RICTOR, RIDA, RILP, RILPL1, RIPOR1, RMND5B, RNASEH2C, RNF103, RNF11, RNF139, RNF166, RNF187, RNF208, RNF217, RNF40, RNFT1, RNH1, RNPEPL1, RO60, ROGDI, RPL29, RPS15, RPS19BP1, RPTOR, RPUSD1, RRAS2, RRP7A, RTN2, RUSC2, RUVBL2, RXRA, SAR1A, SART1, SAV1, SBF1, SBNO2, SCAF1, SCAMP1, SCAND1, SCARF1, SCNN1D, SCOC, SCRIB, SCRN3, SCYL1, SCYL2, SDC2, SDF4, SDHAF1, SDHD, SECTM1, SELENOF, SELENOH, SELENOO, SEMA3C, SEMA4A, SEMA4C, SEMA4D, SEMA5A, SEMA6B, SEMA6C, SEPTIN6, SEPTIN7, SERINC1, SERPINI1, SERTAD1, SF3A2, SGCA, SGMS2, SGSM2, SGSM3, SGTA, SH2B1, SH2D3C, SH3BP2, SH3GL1, SH3GLB2, SH3TC1, SHANK3, SHARPIN, SHC4, SIL1, SIN3B, SIPA1, SIVA1, SIX5, SLA, SLAIN2, SLC12A7, SLC16A3, SLC16A5, SLC25A39, SLC27A1, SLC29A1, SLC29A2, SLC2A13, SLC2A4RG, SLC2A8, SLC30A1, SLC30A3, SLC30A4, SLC33A2, SLC35A5, SLC35F5, SLC35H1, SLC38A10, SLC38A11, SLC39A13, SLC45A3, SLC45A4, SLC49A3, SLC4A2, SLC4A3, SLC4A4, SLC52A2, SLC66A2, SLC67A1, SLC6A16, SLC75A1, SLC7A6OS, SLCO2B1, SLX9, SMARCD3, SMARCE1, SMIM15, SMPD4, SMTN, SNAPC2, SNTA1, SNX22, SNX8, SOCS5, SOX18, SOX9, SP4, SPATA2, SPATA2L, SPCS3, SPEF2, SPG7, SPHK2, SPON2, SPPL2B, SPTBN4, SPTBN5, SPTSSA, SQSTM1, SRGAP2C, SRP9, SRPK3, SRRM3, SRRT, SRSF1, SSBP4, SSNA1, SSPN, SSR1, ST3GAL2, STAP2, STARD10, STARD3, STBD1, STK11, STRN4, STUB1, STX10, STXBP3, STYX, SYDE1, SYMPK, SYNGR2, SYNM, SZRD1, TAB1, TACC3, TAF9B, TAMALIN, TAOK2, TBC1D10C, TBC1D23, TBC1D9B, TBKBP1, TBL3, TCAP, TCEA1, TCEAL8, TCF3, TCF7L1, TCIRG1, TECPR1, TECPR2, TELO2, TERF1, TFEB, TFPT, THAP10, THAP3, THAP4, THAP6, THAP7, THOP1, TIGD5, TIMM13, TIPRL, TK1, TKT, TLCD4, TLE2, TLE5, TM9SF3, TMC6, TMCO4, TMED1, TMED5, TMED7, TMEM106B, TMEM11, TMEM129, TMEM132A, TMEM134, TMEM150A, TMEM170B, TMEM204, TMEM205, TMEM237, TMEM250, TMEM259, TMEM263, TMEM33, TMEM41B, TMEM47, TMEM65, TMEM9, TMEM94, TMUB1, TMX3, TNFRSF14, TNIP2, TNK2, TNRC18, TOM1, TOR4A, TP53I11, TP53I13, TPD52, TPRA1, TPRN, TRABD, TRAF2, TRAM1, TRAM1L1, TRAPPC6A, TRIB2, TRIM24, TRIM28, TRIM54, TRIOBP, TRIP6, TRIQK, TRMT1, TRMT2A, TRMT44, TRMT61A, TRMU, TRPM4, TRPV1, TSC2, TSC22D4, TSEN34, TSPAN32, TSPAN4, TSPO, TSPOAP1, TSR3, TSSC4, TST, TTLL12, TTYH3, TUBG2, TUBGCP2, TUBGCP6, TUT1, TWF2, TWSG1, TXNRD2, TYK2, TYRP1, UAP1L1, UBAC1, UBALD1, UBE2B, UBE2D1, UBE2D3, UBE2K, UBE2W, UBE3A, UBL4A, UBTD1, UCK1, UCKL1, UCP3, ULK1, ULK3, UNC93B1, UNKL, UPF1, UQCC3, UQCC4, URGCP, USF2, USP14, USP19, VMA21, VPS28, VPS37B, VPS51, VPS9D1, WBP1L, WDR13, WDR18, WDR24, WDR45, WDR6, WDR62, WDR90, WIZ, WNK2, XAB2, XPNPEP2, XRCC3, XYLT2, YIF1B, YIPF2, YIPF6, YJU2B, YPEL3, YWHAB, ZAP70, ZBTB17, ZBTB45, ZBTB46, ZBTB48, ZBTB7A, ZBTB7B, ZC3H12A, ZC3H7B, ZDHHC1, ZDHHC12, ZDHHC15, ZDHHC17, ZDHHC18, ZDHHC21, ZDHHC8, ZER1, ZFAND6, ZFTRAF1, ZMAT3, ZMIZ2, ZNF205, ZNF213, ZNF219, ZNF22, ZNF282, ZNF358, ZNF444, ZNF512B, ZNF524, ZNF574, ZNF579, ZNF598, ZNF653, ZNF672, ZNF688, ZNF710, ZNF746, ZNF76, ZNF768, ZNF775, ZNF787, ZNF865, ZNHIT1, ZNHIT2, ZNRD2, ZNRF2, ZSWIM8, ZYX

Column: 41598_2024_56025_MOESM2_ESM.xlsx-DE_genes_LV_pEF_vs_Normal-GeneSymbol
Genes (1240): AARS2, AASDHPPT, ABAT, ABCA2, ABCA7, ABCB8, ABCC10, ABCD1, ABCE1, ABHD17A, ABHD8, ABR, ABT1, ABTB1, ACACB, ACADS, ACAP3, ACE, ACOT8, ACTR2, ADAM11, ADAMTS7, ADAMTSL4, ADCK2, ADCK5, ADCY5, ADGRB2, ADGRL1, ADRM1, AGAP3, AGPAT2, AHDC1, AIP, AJM1, AKT2, ALDH16A1, ALDH6A1, AMDHD2, AMPD2, ANAPC11, ANAPC2, ANKEF1, ANKRD11, ANKRD12, ANO8, ANP32E, ANTKMT, AP1M1, AP2A1, AP3D1, AP3S1, AP5B1, AP5M1, APBA3, APC2, APRT, ARAF, ARAP1, ARF4, ARFGAP1, ARFRP1, ARHGAP12, ARHGAP4, ARHGAP45, ARHGDIA, ARHGEF10L, ARL2, ARL5A, ARL8B, ARMC10, ARMC5, ARMCX3, ARRDC1, ARRDC3, ARSA, ARVCF, ASB10, ASB2, ASIC3, ASPG, ASPSCR1, ATAD3A, ATF6B, ATG101, ATG2A, ATG4B, ATG4D, ATG9A, ATN1, ATP13A1, ATP13A2, ATP13A3, ATP5F1D, ATP5IF1, ATP6AP2, ATXN2L, AURKAIP1, AXIN1, B3GALT4, B3GAT3, B3GNT8, B4GALT3, B4GALT7, BAD, BAIAP3, BBLN, BBS10, BCAM, BCAR1, BCKDK, BCL2L12, BCL9L, BCLAF1, BDNF, BEX5, BIVM, BLOC1S6, BLVRB, BMI1, BMPR2, BNIP2, BNIP3L, BORCS6, BORCS7, BPNT2, BRAT1, BRF1, BROX, BTBD2, BTF3L4, BTN2A2, BZW1, C14orf180, C16orf86, C19orf47, C1GALT1, C1QTNF1, C1orf159, C1orf56, C3orf70, C5, C5orf22, C6orf62, CABIN1, CACNA2D1, CACTIN, CADM1, CADM2, CAPN1, CAPN10, CAPN15, CARD10, CASD1, CASKIN2, CASTOR2, CBFB, CBX4, CC2D1A, CCDC106, CCDC12, CCDC124, CCDC159, CCDC22, CCDC34, CCDC50, CCDC71, CCDC85A, CCDC85B, CCDC85C, CCDC88B, CCDC9, CCDC97, CCM2, CCNB1IP1, CCNI, CCNQ, CD14, CD151, CD164, CD2AP, CD302, CD320, CD47, CDC27, CDC34, CDC42, CDC42EP1, CDC42EP2, CDC42EP4, CDC42EP5, CDC50A, CDC73, CDK11B, CDK20, CENPQ, CEP131, CEP170B, CFAP61, CHADL, CHERP, CHIC1, CHID1, CHMP2B, CHMP6, CHP1, CHPF, CHTF18, CHURC1, CIAO3, CIC, CISD3, CITED4, CLCN7, CLDN12, CLDN5, CLEC10A, CLIC4, CLK3, CLPP, CLPTM1L, CLSTN3, CLUH, CMPK1, CNEP1R1, COL18A1, COL5A3, COL6A1, COL6A2, COL9A3, COMMD10, COMMD2, COMMD4, COMMD8, COMTD1, COPE, COQ10B, COQ8A, COQ8B, CORO1A, CORO6, COX11, COX17, COX6A2, COX7A1, CPN2, CPTP, CRACDL, CRACR2B, CRAT, CREBL2, CREG1, CRIP2, CRPPA, CRYM, CSDC2, CSK, CSNK1G2, CTBP1, CTDP1, CTSD, CUEDC1, CUL7, CUTA, CXXC1, CYB561, CYB5R3, CYBA, CYCS, D2HGDH, DAB2IP, DCAF15, DCBLD2, DCTN6, DCUN1D1, DCUN1D4, DDA1, DDIT4, DDRGK1, DDX49, DDX54, DDX56, DEAF1, DEDD2, DEF8, DENND3, DGCR6L, DGKQ, DGKZ, DHX30, DHX34, DIPK2A, DLD, DLL1, DMPK, DNAAF5, DNAJB14, DNAJB4, DNAJC10, DNASE1L1, DNM2, DNMT1, DNPH1, DOHH, DOK7, DOT1L, DPH6, DPM3, DPP7, DPP9, DRAP1, DTX2, DUS1L, DYRK1B, E4F1, ECH1, ECHDC2, ECI1, EDC4, EFEMP2, EFHD2, EFNA5, EGFL7, EHMT2, EID1, EIF2S3, EIF3G, EIF4E3, EIF4EBP1, EIF4EBP3, EIF6, ELFN1, ELL, ELOB, ELOVL7, ELP5, EMC9, EME2, EMILIN1, EMILIN3, ENGASE, ENTPD6, EPHB4, EPN1, EPN2, EPN3, ERF, ESRRA, ESS2, ETFB, ETFRF1, ETNK1, ETV1, EVI5, EVI5L, EVL, EXOC3, EXOC5, EXOSC5, F2RL3, FAAP100, FAAP20, FAM131A, FAM133A, FAM199X, FAM234A, FAM3A, FAM3C, FAM78A, FARSA, FBLIM1, FBRSL1, FBXL14, FBXL15, FBXL3, FBXL6, FBXO21, FBXO28, FBXO31, FBXO44, FBXW5, FCGRT, FDXR, FECH, FEM1C, FES, FEZ2, FGFRL1, FHIP1B, FHOD1, FHOD3, FKBP8, FLYWCH1, FLYWCH2, FMR1, FOSL2, FOXK2, FRMPD1, FRS3, FTH1, FUOM, FURIN, FZR1, GAA, GAB1, GADD45G, GADD45GIP1, GAK, GALK1, GALNS, GAMT, GAREM2, GAS2L1, GAS6, GASK1B, GDAP1, GDPD5, GET3, GFPT1, GGA1, GHITM, GIGYF1, GIPC1, GIT1, GK, GLDN, GLI4, GLIS2, GMEB2, GNA11, GNAI2, GNB2, GNPDA2, GNPNAT1, GNPTG, GOLM2, GOPC, GPAA1, GPANK1, GPC1, GPR137, GPR17, GPS1, GPT, GPX1, GRK2, GRN, GSDMD, GSKIP, GTF2A1, GTPBP6, GUK1, H2AX, H2BC5, H3-3A, HACL2, HAGH, HAGHL, HAUS5, HCFC1, HDAC5, HDDC3, HDGFL2, HDHD3, HES4, HGS, HIGD1A, HIP1R, HMG20B, HMGN2, HPCAL1, HS2ST1, HS6ST1, HSD17B12, HSF1, HSPA13, HSPB1, HSPG2, HTRA2, HYAL2, ICA1L, ID1, IDH2, IER3IP1, IFI6, IFRD2, IGSF11, IGSF8, IKBKG, IL17RC, IL6ST, IMPA2, IMPACT, INF2, INHA, INHBB, INKA1, INPP4B, INPP5D, INPPL1, INSYN1, INTS1, IQSEC1, IRF2BP1, IRF3, IRF7, IRX4, ISG15, ISOC2, ITPK1, ITPKA, ITPKC, JAZF1, JUP, KANK3, KAT5, KATNAL1, KCNAB1, KCNH2, KCNJ11, KCNQ1, KDELR2, KDM4B, KDM6B, KEAP1, KIAA1614, KIF26A, KIF7, KIFC2, KIFC3, KLC4, KLHL21, KLHL22, KLHL25, KMT2B, KRABD3, KRT8, LAMB2, LAMTOR2, LAMTOR4, LAT2, LEMD2, LGALS1, LIMS2, LLGL1, LMAN1, LMF1, LMF2, LMNA, LMTK1, LONP1, LPL, LRFN4, LRP10, LRP5, LRPAP1, LRRC45, LRRC55, LRRC8A, LRSAM1, LRTM3, LSM7, LTBP3, LTBP4, LYL1, LYPLA2, LZTR1, LZTS2, MAEA, MAFG, MAGIX, MAMDC4, MAN1B1, MANEA, MAP1LC3A, MAP2K2, MAP2K7, MAP3K10, MAP3K11, MAP3K14, MAP7D1, MAPK1IP1L, MAPK8IP3, MAPKBP1, MARK2, MAT2B, MBD3, MBNL1, MCF2L, MCM5, MCRIP1, MCRS1, MDH1B, MDK, MDM2, MED15, MED16, MED21, MED22, MEF2C, MEGF6, MESP1, MGRN1, MIB2, MICOS13, MID1IP1, MIGA2, MIMS1, MINDY2, MINK1, MITF, MLLT1, MLST8, MLXIP, MMP15, MOB1B, MOGS, MON1A, MORF4L2, MOSPD1, MPG, MPST, MROH1, MRPL28, MRPL34, MRPL4, MRPL41, MRPL42, MRPL43, MRPL50, MRPL55, MRPS12, MRPS34, MRPS35, MTA1, MTMR9, MTSS2, MUS81, MVB12B, MVD, MVK, MYBBP1A, MYBPC3, MYH14, MYH7B, MYL6B, MYO9B, MZT2B, N4BP3, NAA30, NAA38, NAA60, NAB1, NACC1, NAP1L3, NAPRT, NARF, NCAPH2, NCDN, NCF4, NCKAP5L, NCLN, NCOR2, NDOR1, NDUFA11, NDUFAF4, NDUFB7, NDUFS6, NDUFS7, NDUFV1, NECAB3, NECTIN2, NELFB, NEURL4, NFIB, NFIC, NFKBIL1, NHERF2, NHP2, NIBAN2, NINJ1, NIPSNAP3A, NISCH, NKX2-5, NLRX1, NME3, NNT, NOC2L, NOC4L, NOL3, NOSIP, NOTCH4, NOXA1, NPDC1, NR1H2, NR2F6, NR3C1, NRSN2, NT5M, NUBP2, NUCB1, NUDT14, NUDT21, NUDT22, NUDT8, NUS1, OAT, OBSCN, OBSL1, ODC1, OGFOD3, OPA1, OPLAH, OSBPL5, OSBPL8, OTUD1, OXCT1, OXLD1, P3H4, PACS2, PAICS, PAK4, PANK4, PAOX, PARP10, PAX6, PAXX, PBXIP1, PCBP1, PCNX3, PDE4A, PDE6A, PDLIM2, PEMT, PERM1, PEX14, PEX16, PFKL, PGAP6, PGP, PHETA1, PHF10, PHPT1, PHRF1, PICK1, PIDD1, PIGQ, PIK3CD, PIM1, PIM3, PIN1, PIP5K1C, PITPNM1, PITPNM2, PKIA, PLCB3, PLCXD1, PLD3, PLD5, PLEKHA4, PLEKHF1, PLEKHG5, PLEKHH3, PLEKHM2, PLIN3, PLXNB2, PML, PMVK, PNPLA2, PNPLA6, PNPLA7, POLD1, POLD2, POLD4, POLR2E, POLR2L, POLR2M, POLRMT, POM121C, POMC, POMGNT2, POMT1, PPARD, PPDPF, PPM1F, PPM1K, PPOX, PPP1R13L, PPP1R14B, PPP1R16A, PPP1R2, PPP1R26, PPP1R35, PPP1R37, PPP2CA, PPP2R3B, PPP2R5E, PPP5C, PPP6R1, PPP6R2, PRDX3, PRDX5, PRKAR1B, PRKAR2B, PRPF31, PRPF40B, PRRC1, PRXL2B, PTDSS2, PTGDS, PTGES2, PTGES3, PTOV1, PTP4A3, PTPRG, PTPRU, PUF60, PUS7L, PWWP2B, PXDC1, QKI, QSOX1, QTRT1, RAB11A, RAB11B, RAB18, RAB21, RAB2A, RAB40C, RAB9B, RABAC1, RABEP2, RABL3, RABL6, RAI1, RALGDS, RALY, RANBP3, RANGAP1, RAP1GAP, RAP1GAP2, RASD1, RASIP1, RASSF4, RASSF7, RB1, RBCK1, RBM10, RBM27, RBM38, RBM42, RBM43, RBM7, REEP2, REEP4, REPIN1, REX1BD, RGS12, RHBDD3, RHOBTB3, RHOD, RHOG, RHOQ, RHOT2, RICTOR, RIDA, RILP, RILPL1, RIPOR1, RMND5B, RNASEH2C, RNF103, RNF11, RNF139, RNF166, RNF187, RNF208, RNF217, RNF40, RNFT1, RNH1, RO60, ROGDI, RPL29, RPS15, RPS19BP1, RPTOR, RPUSD1, RRAS2, RRP7A, RTN2, RUSC2, RUVBL2, RXRA, SAR1A, SART1, SAV1, SBF1, SBNO2, SCAF1, SCAMP1, SCAND1, SCARF1, SCNN1D, SCOC, SCRN3, SCYL1, SCYL2, SDC2, SDF4, SDHAF1, SDHD, SECTM1, SELENOF, SELENOH, SELENOO, SEMA3C, SEMA4A, SEMA4C, SEMA4D, SEMA5A, SEMA6B, SEMA6C, SERINC1, SERPINI1, SERTAD1, SF3A2, SGCA, SGMS2, SGSM2, SGSM3, SGTA, SH2B1, SH2D3C, SH3BP2, SH3GL1, SH3GLB2, SH3TC1, SHANK3, SHARPIN, SHC4, SIL1, SIN3B, SIPA1, SIVA1, SIX5, SLA, SLAIN2, SLC12A7, SLC16A5, SLC25A39, SLC27A1, SLC29A1, SLC29A2, SLC2A13, SLC2A4RG, SLC2A8, SLC30A1, SLC30A3, SLC30A4, SLC33A2, SLC35A5, SLC35F5, SLC35H1, SLC38A10, SLC38A11, SLC39A13, SLC45A3, SLC45A4, SLC49A3, SLC4A2, SLC4A3, SLC4A4, SLC52A2, SLC66A2, SLC67A1, SLC6A16, SLC75A1, SLC7A6OS, SLCO2B1, SLX9, SMARCD3, SMARCE1, SMIM15, SMPD4, SMTN, SNAPC2, SNTA1, SNX22, SOCS5, SOX18, SOX9, SP4, SPATA2, SPATA2L, SPCS3, SPEF2, SPG7, SPHK2, SPON2, SPPL2B, SPTBN4, SPTBN5, SPTSSA, SQSTM1, SRGAP2C, SRP9, SRPK3, SRRM3, SRRT, SRSF1, SSBP4, SSNA1, SSPN, SSR1, ST3GAL2, STAP2, STARD10, STARD3, STBD1, STK11, STRN4, STUB1, STX10, STXBP3, STYX, SYDE1, SYMPK, SYNGR2, SYNM, SZRD1, TAB1, TACC3, TAF9B, TAMALIN, TAOK2, TBC1D10C, TBC1D23, TBC1D9B, TBKBP1, TBL3, TCAP, TCEA1, TCEAL8, TCF3, TCF7L1, TCIRG1, TECPR1, TECPR2, TELO2, TERF1, TFEB, TFPT, THAP10, THAP3, THAP4, THAP6, THAP7, THOP1, TIGD5, TIMM13, TIPRL, TK1, TKT, TLCD4, TLE2, TLE5, TM9SF3, TMC6, TMCO4, TMED1, TMED5, TMED7, TMEM106B, TMEM11, TMEM129, TMEM132A, TMEM134, TMEM150A, TMEM170B, TMEM204, TMEM205, TMEM237, TMEM250, TMEM259, TMEM263, TMEM33, TMEM41B, TMEM47, TMEM65, TMEM9, TMUB1, TMX3, TNFRSF14, TNIP2, TNK2, TNRC18, TOM1, TOR4A, TP53I11, TP53I13, TPD52, TPRA1, TPRN, TRABD, TRAF2, TRAM1, TRAM1L1, TRAPPC6A, TRIB2, TRIM24, TRIM28, TRIM54, TRIOBP, TRIQK, TRMT1, TRMT2A, TRMT44, TRMT61A, TRMU, TRPM4, TRPV1, TSC2, TSC22D4, TSEN34, TSPAN32, TSPAN4, TSPO, TSPOAP1, TSR3, TSSC4, TST, TSTD3P, TTLL12, TTYH3, TUBG2, TUBGCP2, TUBGCP6, TUT1, TWF2, TWSG1, TXNRD2, TYK2, TYRP1, UAP1L1, UBAC1, UBALD1, UBE2B, UBE2D1, UBE2D3, UBE2K, UBE2W, UBE3A, UBL4A, UBTD1, UCK1, UCP3, ULK1, ULK3, UNC93B1, UNKL, UPF1, UQCC3, UQCC4, URGCP, USF2, USP14, USP19, VMA21, VPS28, VPS37B, VPS51, VPS9D1, WBP1L, WDR13, WDR18, WDR24, WDR45, WDR6, WDR62, WDR90, WIZ, WNK2, XAB2, XPNPEP2, XRCC3, XYLT2, YIF1B, YIPF2, YIPF6, YJU2B, YPEL3, YWHAB, ZAP70, ZBTB17, ZBTB45, ZBTB46, ZBTB48, ZBTB7A, ZBTB7B, ZC3H7B, ZDHHC1, ZDHHC12, ZDHHC15, ZDHHC17, ZDHHC18, ZDHHC21, ZDHHC8, ZER1, ZFAND6, ZFTRAF1, ZMAT3, ZMIZ2, ZNF205, ZNF213, ZNF219, ZNF22, ZNF282, ZNF358, ZNF444, ZNF512B, ZNF524, ZNF574, ZNF579, ZNF598, ZNF653, ZNF672, ZNF688, ZNF710, ZNF746, ZNF76, ZNF768, ZNF775, ZNF787, ZNF865, ZNHIT1, ZNHIT2, ZNRD2, ZNRF2, ZSWIM8, ZYX
